Gene lists read by software from the paper's tables and supplementary files (Rummagene). Names were converted to human gene symbols, whatever the organism studied; row order is not kept.

Genes (11): CETP, GUCY1A2, HPN, MAPK9, PDE4D, POR, PRODH, RRBP1, SLC12A1, TLR4, TNIK
Column: 12967_2025_6535_MOESM1_ESM.docx-8-Gene

Paper: PMC12063436
